Paper: PMC4060198
Source: Rummagene, which extracts columns of genes from supplementary tables. Genes are given as human symbols even where the study used another organism, and not in the table's order.

Column: ar4545-S1.docx-0-Unnamed_0
Caption: comparison to corresponding cells from PB in both patient groups (Table 3, Additional file **1**)  Additional file 1: Table S1Mean fluorescence intensity of activation markers of CD4+CD25+/highCD127low/- T cells from peripheral blood, synovial fluid and synovial membrane of rheumatoid arthritis and osteoarthritis patients. CD4+CD25+/highCD127low/- regulatory T-cells from peripheral blood (PB), synovial fluid (SF) and synovial membrane (SM) were stained for cell surface markers as indicated in the left column. Mean fluorescence intensity for each surface marker is presented as mean ± SD or median and range. Data are representative of three rheumatoid arthritis (RA) to five osteoarthritis (OA) patients. Statistical analysis are shown for PB and SM because SF values did not differ from SM values. Significant differences are indicated by asterisks: *P < 0.05; **P < 0.01  Click here for file
Genes (7): CTLA4 SELL CD40LG CD274 CD69 PDCD1 TNFRSF18
